Source: Rummagene, which extracts columns of genes from supplementary tables. Genes are given as human symbols even where the study used another organism, and not in the table's order.

Genes (12): KGD4 MRPL11 MRPL18 MRPL32 MRPL34 MRPL39 MRPL4 MRPL40 MRPS30 MRPS33 MRPS35 MRPS5
Column: DataSheet1.xlsx-Annotation-MyList
Caption: Click here for additional data file

Genes (10): KGD4 MRPL11 MRPL18 MRPL32 MRPL39 MRPL4 MRPL40 MRPS30 MRPS35 MRPS5
Column: fgene-13-874885.nxml--Gene_symbol
Caption: genes were finally identified (Figure 5B). Details of these hub genes are shown in **Table 3**  10 hub genes identified by five algorithms of CytoHubbaMRPS5MRPL4MRPL11MRPL40MRPL32MRPL18MRPS36MRPS30MRPS35MRPL39

Paper: PMC9523404
